Paper: PMC7878838 (part 6 of 8)
Gene lists read by software from the paper's tables and supplementary files (Rummagene). Names were converted to human gene symbols, whatever the organism studied; row order is not kept.

Column: mmc7.xlsx-Tab_a-skyblue
Caption: are enriched in DEGs for MONs versus ORGs at one or more time points (**Table S6**)  Table S6. WGCNA Analysis in MON and ORG Samples at TD2, TD11, and TD31
Genes (123): ACCS, ADAMTS3, ADD3, ANKRD10, ANO3, ARL4A, ATG14, CAAP1, CAB39, CARS2, CCDC148, CCDC66, CCDC74B, CCNL2, CCNQ, CCT6B, CDC40, CDH18, CEP350, CLHC1, COG4, COMMD2, COX11, CSPP1, CTDP1, CYP26C1, DHFR2, DHX29, DIXDC1, DMPK, DNAJC16, EFCAB11, ELL, ELMOD2, ESM1, EXOC4, FAM156A, GATA2, GGA2, GJB2, GJB6, GPATCH2, GPKOW, GRAP, GSDMD, GTF2H2, GTF2H2C, HACL1, HAPSTR1, IPCEF1, KATNAL2, LCN9, LOXL3, LRRC19, MBD4, MEGF6, METTL14, MICU2, MITD1, MRI1, MRPL27, MUSTN1, NAXD, NEK9, NKD1, NME9, NOL8, NQO2, NSUN3, ODF2, OFD1, OPRM1, OR7D2, ORMDL1, PARL, PARP8, PCID2, PHOSPHO2, POC5, POLI, PRKG1, PROX1, PRX, PTGR1, PTPRD, RAB42, RASL10A, RBM43, REG1A, RETSAT, RFX3, RMDN2, RNF182, RSRC1, SANBR, SH3BP1, SLC16A5, SLC38A9, SOX30, STIMATE, STIMATE-MUSTN1, SV2C, TAC4, TAF1B, THNSL1, TMEM128, TP53BP1, TRA2A, TRANK1, TRAPPC2, TRMT10A, TTLL6, TTN, TYW3, UNC5C, WDR27, ZNF214, ZNF391, ZNF441, ZNF662, ZNF839, ZRANB3, ZZZ3

Column: mmc7.xlsx-Tab_a-skyblue3
Caption: are enriched in DEGs for MONs versus ORGs at one or more time points (**Table S6**)  Table S6. WGCNA Analysis in MON and ORG Samples at TD2, TD11, and TD31
Genes (65): ACTB, ACTG1, ARID3A, BCAT1, BICD2, CAP2, CAPZB, CARD11, CASP7, CBS, CCT5, CDC123, CLDND1, CLIC4, CNN3, COLGALT1, CORO1C, CPPED1, CYRIB, DGKH, DHCR24, DOK3, EIF4A1, ELOC, ENC1, FKBP1A, GPC4, GTF2A2, GYPC, ICMT, IPO7, IRS1, KCTD10, KITLG, KRT19, LDLR, MACF1, MANF, MYO1H, MYRF, NOPCHAP1, NUAK2, PABPC3, PFDN1, PGAM4, POTEG, POTEM, PPM1D, PSAT1, PSMB6, RALY, RBM3, RPL7L1, SLC2A6, SLFN12, SNX5, SYTL5, TAX1BP3, TIPE1, TMSB10, TPM3, TRABD2A, USB1, VDAC1, YWHAZ

Column: mmc7.xlsx-Tab_a-steelblue
Caption: are enriched in DEGs for MONs versus ORGs at one or more time points (**Table S6**)  Table S6. WGCNA Analysis in MON and ORG Samples at TD2, TD11, and TD31
Genes (86): ABLIM1, ADM, ANKRD33B, ANXA1, ANXA3, AP1S3, ASXL2, BAG3, BCAR1, BMX, BOLA2, BOLA2B, CAVIN3, CD44, CDK2AP2, CLCF1, CSF1, DCAF13, DDA1, ECD, ENDOD1, EOGT, EPN2, ETF1, FAM120A, FBXL18, FLNC, GNGT1, GPR20, GRPEL1, HCFC1R1, IER3, IFNLR1, ITPRIP, KCMF1, KLF16, KLHDC7A, KLHL21, KPNA4, LARP4B, LASP1, LPCAT2, LRATD2, MAK16, MCU, MDM2, MED12L, MICALL1, MYL12B, NQO1, NTMT1, OGFOD1, PHLDA2, PIEZO1, PIR, PNO1, PTCD2, RAB11FIP1, RAB34, RABEPK, RIC8A, RIN1, RRAS, RSU1, SACK1G, SAMD4A, SERPINH1, SH2B3, SLC18A2, SLC25A32, SLC25A43, SLC48A1, SLC5A10, SNX8, SNX9, TARS1, TFPI2, TIMM23, TMED5, TTI2, TXLNA, TXNRD1, URB1, WWC1, XPO6, YBX3

Column: mmc7.xlsx-Tab_a-tan
Caption: are enriched in DEGs for MONs versus ORGs at one or more time points (**Table S6**)  Table S6. WGCNA Analysis in MON and ORG Samples at TD2, TD11, and TD31
Genes (430): ABCA5, ABHD10, ABHD18, ABLIM2, ACBD4, ACOX1, ADAMTSL1, ADCY8, ADORA2B, AFTPH, AIFM3, AIG1, AKR1A1, AKTIP, ALG5, ANGPTL6, ANKRA2, ANO5, AP4B1, APOL1, AQP11, ARHGAP8, ARL2BP, ARL3, ARL6IP5, ARMCX3, ARMCX5, ARRDC4, ARSG, ARV1, ATAD1, ATF6, ATP13A4, ATP6V1H, BACE1, BEX2, BIRC7, BNIP3, BPNT1, C10orf88, C10orf95, C17orf100, C1D, CALY, CAMLG, CAPN3, CCDC93, CCNI2, CCNP, CCNY, CCS, CD302, CDC37L1, CDCP2, CDKN2D, CERT1, CFAP97, CHCHD7, CHIC1, CHMP2B, CHMP5, CLCN3, CLCN4, CLPX, CNGB3, CNTN1, COL11A2, COL6A2, CPE, CPEB2, CPEB4, CPNE3, CRELD1, CRLS1, CRYL1, CSMD3, CTIF, CXCL16, CXorf38, CYFIP2, CYP2R1, DCLK1, DCTN3, DGCR6, DHRS7, DKK3, DNAJC10, DNAJC12, DNAJC6, DORIP1, DRC4, DYNLT3, EEF1A2, EIF4A2, ELOVL4, ENPP4, ENTPD6, EOLA2, EPB41L3, ETFB, ETFDH, ETNK2, EYS, FAM120B, FAM162A, FAM171B, FAM174A, FAM3D, FBXO32, FBXO33, FBXO34, FBXO8, FBXW11, FCSK, FEM1B, FGF11, FGF7, FOXC1, FOXK1, FRK, FRRS1L, FRY, FUT2, GABARAPL2, GALNT11, GALNT15, GALNT3, GANC, GCM2, GHITM, GIPR, GK5, GNB5, GNPDA2, GPC5, GPR173, GPR180, GPRASP1, GPRC5C, GRHL2, GRIN2D, GRK4, GRM4, GSG1L, HBP1, HCK, HCN1, HDDC3, HINT3, HMGCLL1, HSPA13, HSPA4L, IFI27L1, IFI44, IFNGR2, IL11RA, IMPG1, INPP4A, INSIG2, IQCJ, IRF2BPL, IRGQ, ITFG1, ITGA10, ITSN2, JAK2, JMY, JPH4, JUP, KCNMB2, KCTD16, KCTD18, KIAA0513, KIF1A, KIF3A, KLHDC10, KLHL24, KLHL28, KLHL36, KPNA5, KRTDAP, LAMTOR3, LARP1B, LCMT1, LDHD, LIG4, LMBRD1, LMBRD2, LMTK3, LNX1, LRFN2, LRRC1, LRRC25, LRRC27, LYPLAL1, MACO1, MAGEF1, MAGEL2, MAP1LC3A, MAP1LC3B2, MAP9, MAST2, MBLAC2, MED10, MEGF9, METTL23, MISP, MITF, MMUT, MOAP1, MRAP2, MT1F, MTURN, MVP, MYO18A, NAP1L2, NAP1L5, NBR1, NDFIP1, NDRG1, NDUFA10, NDUFA5, NEGR1, NEU4, NFIL3, NHLRC3, NIPA1, NKAP, NLRP6, NPHP3, NPNT, NTRK2, NUDCD3, NUDT16, NUDT2, OCEL1, OCIAD1, OGN, OPHN1, OPRL1, OSBPL2, OSER1, OXSM, PARD3B, PCDHA1, PCDHA10, PCDHA11, PCDHA12, PCDHA13, PCDHA2, PCDHA3, PCDHA4, PCDHA5, PCDHA6, PCDHA7, PCDHA8, PCDHA9, PCDHAC1, PCDHAC2, PCDHB10, PCNX2, PDGFRL, PDZRN3, PENK, PEX12, PEX13, PEX3, PIKFYVE, PINK1, PLCL1, PLD6, PLEKHG4, PNMA2, PNPLA8, PPFIA4, PPM1K, PPP1R2, PPP2R5B, PPP3CB, PRKAB2, PRKACB, PRR5-ARHGAP8, PRSS53, PSCA, PSPN, PURB, RAB14, RAB24, RAB30, RAB6B, RALYL, RANBP3L, RARB, RASGRP3, RBM18, RELN, RENBP, RETREG1, RFPL1, RFPL2, RGS16, RIPK4, RMDN1, RNF103, RNF113A, RNF139, RRAGD, RRN3, RSAD1, RTF2, RUSC2, RWDD4, SCAMP1, SCAMP5, SCARB2, SCG5, SCN2A, SCN9A, SCOC, SCP2, SCX, SDHD, SEC22A, SENP2, SEPHS2, SERP1, SERPINF1, SERPINI1, SGCG, SGIP1, SH3YL1, SHFL, SIRT2, SKIC8, SLC10A7, SLC18B1, SLC1A4, SLC25A42, SLC39A11, SLC44A2, SLC44A3, SLC9A7, SMIM11, SMTNL2, SNPH, SNX30, SPINT2, SRPRB, SSTR1, STX12, SUCLG1, SYBU, SYNE4, SYT13, TANK, TBC1D23, TCAIM, TCEAL2, TCEAL3, TDO2, TDRD7, THBS2, TIGD7, TIPRL, TM2D1, TMEM106B, TMEM130, TMEM141, TMEM38A, TMEM41A, TMEM50B, TMEM59, TMEM59L, TMEM63C, TMEM87A, TNFAIP3, TNIP1, TPST1, TRAPPC6B, TRIM23, TRIM52, TRIM69, TRIQK, TRPM4, TSPAN13, TTLL13, TUT7, TYRP1, UBE2Q2, UFL1, UNC5B, UPRT, UQCRC2, USP38, VAMP4, VPS26B, VPS37A, WDR26, WDR37, WDR47, WSB1, XKR4, YIPF4, ZBED8, ZBTB41, ZFAND1, ZFYVE27, ZNF160, ZNF222, ZNF25, ZNF404, ZNF433, ZNF44, ZNF469, ZNF471, ZNF490, ZNF547, ZNF563, ZNF568, ZNF570, ZNF585A, ZNF626, ZNF773, ZNF805, ZNF816, ZNF841, ZNG1F, ZNRF3, ZRANB1, ZRSR2

Column: mmc7.xlsx-Tab_a-violet
Caption: are enriched in DEGs for MONs versus ORGs at one or more time points (**Table S6**)  Table S6. WGCNA Analysis in MON and ORG Samples at TD2, TD11, and TD31
Genes (78): ABCB9, ABHD11, ABHD17A, APBA3, ASIC4, ATG2A, ATXN7L3, BAD, BCKDHA, C5orf47, C8orf33, CGB2, CHRNB1, CITED4, CLDN19, CRACR2B, DEDD2, DHRS4L2, DYDC1, EDAR, ETV3L, FBRS, FBXW5, FDX2, GET4, GLIPR1L2, GLRA1, GPN2, GPR137, GRAMD1B, HERPUD2, HEXIM2, HS3ST2, HSD17B1, HSPA1B, HTR1E, IRF7, KCNK13, KLHL29, LIAT1, LRRC43, LRRC47, MED26, MKNK2, MRPL38, MSTO1, MTMR3, NMBR, OTUD5, PCNX3, PEX10, PNPLA6, PPP1R16A, PRKD2, PRR18, PRRT3, SCAND1, SEC14L4, SLC35H1, SLC39A12, SLC71A1, SPEM1, ST3GAL1, STAT4, TBKBP1, THAP7, TINF2, TJP3, TM7SF2, TMEM121, TMEM259, TMEM38B, TPRA1, TREX1, TSSC4, WDR97, WDTC1, ZNHIT2

Column: mmc7.xlsx-Tab_a-white
Caption: are enriched in DEGs for MONs versus ORGs at one or more time points (**Table S6**)  Table S6. WGCNA Analysis in MON and ORG Samples at TD2, TD11, and TD31
Genes (132): ABCF2, AIMP2, AK2, AKT1S1, ALG1, ANKRD52, ANP32B, AP2S1, APEX2, APOBEC3C, APOBEC3D, APRT, ARHGDIA, ASB2, BFAR, BOP1, CCDC86, CCND1, CD320, CDC37, CDC42EP1, CITED2, CNN2, CNOT11, COA4, DAG1, DOCK5, DYNC2I2, EEF1E1, EI24, EIF2B5, EIF3D, EIF4E2, EIF4G1, EIF5A, ENO3, EPHA1, FHL3, FKBP1C, G6PD, GCN1, GCSH, GLO1, GNAS, GNG10, GNG5B, GPR19, HACD2, HDAC7, HDDC2, IL2RB, ILK, LIN52, LSMEM2, LTO1, MAN2B1, MAP3K15, MAVS, ME2, MED13L, METTL1, MOB3A, MRPL37, MYC, NACC1, NCLN, NECTIN2, NHERF1, NLE1, NME1-NME2, NME2, NOB1, NOP14, NPLOC4, NT5DC3, NUTF2, PEDS1, PEDS1-UBE2V1, PFN1, PHB1, PIH1D1, PIM1, PKP2, PNP, POC1B, POLR2L, POTEI, POTEJ, PPRC1, PRMT5, PSMB4, PSME3, PTP4A2, PYCR3, RAP2B, RBBP8, RBMS2, RBPMS2, RCL1, RRP7A, RRS1, RSL1D1, S100A13, SIGMAR1, SLC25A10, SLC4A11, SLC7A1, SLC9A1, SMAGP, SSH1, STAC, STX10, SYDE1, SYNJ2, TALDO1, TBCE, TEAD4, TKT, TMEM160, TMEM88, TNFAIP1, TNFRSF10D, TTLL4, TUBG1, UBAP2, UBE2V1, UQCC3, VPS37C, ZDHHC3, ZNF280B, ZNF485, ZYX

Column: mmc7.xlsx-Tab_a-yellowgreen
Caption: are enriched in DEGs for MONs versus ORGs at one or more time points (**Table S6**)  Table S6. WGCNA Analysis in MON and ORG Samples at TD2, TD11, and TD31
Genes (67): ADPGK, AFG3L2, AOPEP, ARL5A, BAK1, CCDC47, CLTCL1, CTSZ, CTTN, DAPK3, DNAJC21, DOHH, DPH3, ECPAS, EFNA5, ELOVL1, FAH, FBN1, GANAB, GNAT2, GPC6, GTPBP4, LEPROT, LMNA, MAGT1, MAOA, MAP4K3, MAPK14, METTL8, MXRA5, NECAP2, NIPA2, NRP1, PAMR1, PCDH7, PDE4B, PMPCA, PRICKLE1, PSMC1, PSMC2, PSMD12, PSMG4, PTBP3, PTPA, PYGO2, RBM24, RNASEH1, SIX4, SLC22A23, SLC26A5, SLC71A2, SMIM15, SNAP23, STAMBP, STON2, TCP1, TES, TFB2M, TIMM17A, TIMM22, TNFRSF11B, TNIK, TRIO, TSPAN2, WDR3, WDR46, ZBTB1

Column: mmc4.xlsx-Tab_a-Unnamed_10
Caption: concordant with those obtained by qRT-PCR of poly(A) RNA, thus validating the RNA-seq data (**Table S3**)  Table S3. Differential Gene Expression (DGE) Analysis between MONs and ORGs at Three Time Points, TD2, TD11s and TD31. Primer sequences used for qPCR validation of RNA-seq data analysis
Genes (1122): ABAT, ABCA1, ABCA4, ABCC1, ABCD1, ABHD6, ABLIM1, ACADL, ACSS1, ACTA2, ACTG2, ACTL6B, ACTN1, ACTN4, ADAM12, ADAM19, ADAM28, ADAMTS12, ADAMTS15, ADAMTS17, ADAMTS2, ADARB1, ADCY1, ADCY2, ADCYAP1R1, ADD2, ADGRA2, ADGRB3, ADGRD2, ADGRG6, ADGRL4, ADGRV1, ADM2, AFAP1L2, AHNAK, AHNAK2, AHR, AIF1, AJUBA, ALCAM, ALDH1L2, ALPK2, AMBN, AMER2, AMER3, AMIGO2, AMOTL2, ANGPT2, ANGPTL4, ANK3, ANKFN1, ANKRD1, ANKRD44, ANKRD45, ANO4, ANO6, ANOS1, ANXA1, ANXA2, ANXA3, AOPEP, APBA2, AQP1, ARHGAP10, ARHGAP11A, ARHGAP19, ARHGAP33, ARHGDIB, ARK2C, ARL4C, ARMC9, ARPC1B, ARSI, ARSJ, ARX, ASPM, ASTN1, ATOH8, ATP1A3, ATP1B1, ATP2B2, ATP2B3, ATP8A1, AURKB, B3GAT1, B4GALT1, B4GALT6, BBOX1, BCAT1, BCL11A, BCL11B, BCL2, BEND4, BET1L, BGN, BHLHE22, BICDL1, BIRC5, BMP4, BMP5, BNC2, BOK, BRINP3, BTBD17, BTBD19, BTNL9, BUB1, BUB1B, C10orf105, C11orf87, C1QTNF4, C2orf72, C2orf80, C9, CA14, CA8, CABLES1, CACNA1D, CACNA1E, CACNG2, CACNG4, CACNG5, CALB2, CALD1, CAMK2A, CAMK2B, CAMK2N1, CAMK4, CAMKV, CAPN12, CAV1, CAV2, CAV3, CAVIN1, CCDC177, CCDC80, CCK, CCL18, CCL2, CCN1, CCN2, CCNA2, CCNB1, CCSAP, CD248, CD302, CD36, CD44, CD9, CDC20, CDC25A, CDCA8, CDCP1, CDH11, CDH17, CDH18, CDH23, CDH4, CDH6, CDK1, CDK5R1, CDK6, CDKN2A, CDKN2B, CDO1, CELF3, CELF5, CENPE, CENPF, CERCAM, CFC1, CFC1B, CFI, CFTR, CHAT, CHRNA4, CHRNA9, CHRNB2, CHST8, CHST9, CIMAP2, CIT, CKAP2L, CKB, CKS2, CLDN1, CLDN5, CLDN6, CLEC2A, CLTCL1, CLVS2, CNGA3, CNGB1, CNPY1, CNTN2, CNTNAP4, COL11A1, COL12A1, COL1A1, COL1A2, COL21A1, COL3A1, COL4A1, COL4A2, COL4A6, COL5A1, COL5A2, COL8A1, COLEC12, COPG2, CORO2A, CORO2B, COTL1, CPA4, CPLX2, CPLX3, CPNE2, CPT1A, CPVL, CPXM2, CPZ, CRABP1, CREB3L2, CREG2, CRHR2, CRIM1, CRISPLD1, CSMD1, CSPG4, CSPG5, CSRNP1, CSRP1, CTSA, CTSV, CTSZ, CUX2, CXCL8, CYB561A3, CYP1B1, CYP3A43, CYP4X1, DAB2, DACH1, DCBLD2, DCC, DCT, DCX, DDAH1, DDN, DEPTOR, DGKK, DHRS2, DISP3, DKK2, DLC1, DLGAP2, DLGAP5, DLL1, DMRT3, DMRTA2, DNER, DOCK10, DOCK2, DOK5, DPF1, DPY19L2, DRD1, DSCAM, DSCAML1, DSP, DTX4, DUSP1, DUSP6, DUSP8, DYSF, E2F2, EBF2, EBF3, EBF4, ECE1, ECEL1, ECM1, ECT2, EDIL3, EDN1, EDN3, EDNRA, EDNRB, EFEMP1, EFNA5, EGFR, ELAVL3, ELAVL4, ELK3, ELMOD1, EMB, EMILIN2, EMP1, EMX1, EMX2, ENDOU, ENHO, ENPP2, EOMES, EPHA3, EPHA4, EPHA5, EPHA7, EPPK1, ERICH5, ESPL1, ESR2, ESYT1, ETS1, EVX1, EVX2, F2RL2, FABP7, FAIM2, FAM107A, FAM131B, FAM163A, FAM163B, FAM43A, FAM78B, FAM81A, FANCD2, FAS, FAT2, FBN1, FBN2, FBN3, FERMT2, FEZF2, FGD4, FGF13, FGF9, FGFBP3, FHL2, FLNB, FMN1, FMN2, FN1, FNDC3B, FOSL2, FOXF2, FOXG1, FOXM1, FOXN4, FOXP1, FOXQ1, FRMD4B, FRMD6, FRMPD1, FSTL1, FSTL5, FUT9, FXYD7, FZD3, FZD4, FZD6, G6PD, GABRA3, GABRG2, GABRR1, GADD45B, GALNT14, GALNT8, GALNTL6, GAP43, GAREM2, GASK1B, GATA2, GATM, GBA1, GCNT1, GCNT4, GDAP1L1, GDF15, GDF6, GEM, GFRA1, GHR, GINS2, GLI2, GLIS3, GLRA2, GLRX, GLS, GLYATL2, GNA14, GNAO1, GNG11, GNG2, GNG4, GNGT1, GOLGA7B, GPC2, GPC3, GPC6, GPM6A, GPM6B, GPNMB, GPR12, GPR26, GPR78, GPR87, GPRIN1, GPX8, GRAMD2B, GREM1, GREM2, GRIA1, GRIA2, GRIK3, GRIP2, GRM8, GSC, GTSE1, GXYLT2, H2AX, H2BC21, HAPLN1, HASPIN, HDAC9, HECW1, HEG1, HERC5, HERC6, HES5, HES6, HEY1, HEY2, HIF1A, HJURP, HLF, HMCN1, HMGB2, HMGB3, HMGCS1, HOPX, HORMAD2, HOXA3, HOXA4, HOXB2, HOXB3, HOXB4, HOXC5, HOXD3, HOXD4, HPCAL4, HPD, HPGD, HS3ST3A1, HSD17B2, HSPB8, HTR1E, HTR2C, ICAM1, ICAM5, IER3, IER5L, IFI44L, IFI6, IGDCC3, IGF1, IGFBP3, IGFBP7, IGFBPL1, IGSF21, IKBIP, IL10RA, IL11, IL13RA1, IL13RA2, IL1A, IL1R1, IL4R, INA, INHBA, INHBE, INSIG1, INSM1, INSYN2B, IQGAP3, IQSEC3, IRS4, IRX6, ISLR2, ITGA1, ITGA11, ITGA5, ITGAV, ITGB5, JAG1, JAZF1, JPH2, KAT6B, KCNA1, KCNA2, KCNA4, KCNA5, KCNA6, KCNC1, KCNC2, KCNF1, KCNG3, KCNH4, KCNH7, KCNIP3, KCNJ13, KCNJ9, KCNK10, KCNQ2, KCNQ3, KCTD12, KDR, KHDRBS2, KIAA1217, KIAA1549L, KIF11, KIF18B, KIF20A, KIF21B, KIF26A, KIF2C, KIF4A, KIFC3, KIRREL1, KIRREL3, KLHDC8A, KLHL5, KLK6, KNL1, KRT18, KRT7, KRT80, LAMC1, LAMP1, LAMP5, LAYN, LCNL1, LDLRAD2, LDLRAD4, LEFTY2, LGALS1, LGI1, LGR4, LHFPL2, LHX2, LHX9, LIF, LIFR, LIMA1, LIMS2, LINGO1, LINGO3, LIPG, LITAF, LMAN1L, LMCD1, LMNB1, LMO2, LMX1B, LONRF2, LOX, LOXL2, LPP, LRATD2, LRIG3, LRP8, LRRC14B, LRRC32, LRRC3B, LRRC55, LRRTM2, LRTM2, LTBP2, LUM, LY6H, LY75, MAB21L1, MAB21L2, MAL2, MALT1, MAMDC2, MAN2A1, MAOB, MAP6, MAPK4, MARVELD3, MASP1, MATN2, MCM10, MCM4, MDFI, ME1, MEGF10, MEIS1, MET, MFGE8, MFRP, MGAT5B, MICAL2, MITF, MIXL1, MKI67, MLC1, MME, MMP11, MMP14, MMP16, MMP17, MN1, MPPED1, MPPED2, MRC2, MS4A6A, MSRB3, MSX2, MT2A, MT3, MTAP, MTBP, MTSS1, MTUS1, MTUS2, MX1, MXRA5, MYADM, MYBL2, MYH9, MYL12A, MYL9, MYO1B, MYO1C, MYOF, MYOM2, MYT1, MYT1L, NACC2, NALF1, NBL1, NCAM1, NCAN, NCAPH, NCCRP1, NCEH1, NDC80, NDNF, NECAB2, NEDD9, NEFH, NEIL3, NEK2, NEURL1B, NEUROD2, NEUROD6, NEUROG2, NEXMIF, NFIB, NGFR, NHLH1, NHLH2, NIBAN1, NIBAN2, NIPAL4, NKAIN1, NKAIN3, NLGN3, NMNAT2, NMRK2, NNAT, NNMT, NOS1, NOX4, NPFFR1, NPPB, NPTX1, NQO1, NR2F1, NR4A2, NR5A1, NR5A2, NRARP, NRL, NRP1, NRP2, NRSN1, NRXN1, NRXN2, NT5DC4, NTS, NTSR1, NUAK1, NUPR1, NUSAP1, NXPH3, OGFRL1, OLFM1, OLFM3, OLFML1, OLFML2A, OLIG3, ONECUT3, OPCML, OPRK1, OSR1, OXTR, P2RX3, P3H1, P3H2, P4HA3, PACS1, PAG1, PAK5, PAK6, PALLD, PALM2AKAP2, PAMR1, PAPPA, PARM1, PARVA, PAWR, PAX7, PBK, PCDH15, PCDH7, PCK2, PCLAF, PCNX1, PCSK1, PCSK2, PCSK5, PCSK7, PDE1A, PDE1C, PDE2A, PDE4D, PDGFB, PDGFD, PDGFRB, PDLIM1, PDLIM2, PDLIM3, PDLIM7, PDPN, PDZRN4, PEAR1, PGAP1, PGM5, PHEX, PHLDB2, PHLPP1, PHYHIP, PIEZO1, PIMREG, PITPNM3, PKIA, PLA2R1, PLAU, PLCE1, PLCH1, PLCL2, PLEKHG4B, PLIN5, PLK1, PLK2, PLP1, PLPP3, PLPP4, PM20D2, PMAIP1, PMCH, PMEL, PMEPA1, PMP2, POU3F2, POU3F3, POU4F1, PPARGC1A, PPFIA2, PPM1E, PPM1H, PPME1, PPP1R17, PPP1R1A, PPP1R1B, PRC1, PRICKLE2, PRIMA1, PRKAR2B, PRKCB, PRKCQ, PRKG2, PRLHR, PRMT7, PRMT8, PROCR, PROS1, PRPH, PRR16, PRRX1, PRSS23, PRSS33, PSORS1C1, PTCHD1, PTGDS, PTGES, PTGS1, PTH1R, PTH2R, PTN, PTPN14, PTPN5, PTPRJ, PTPRN2, PTPRO, PTPRQ, PTPRZ1, PTTG1, PTX3, PURG, PWWP3B, PYGL, RAB11FIP1, RAB11FIP4, RAB31, RAB34, RAB3A, RAB3C, RACGAP1, RAD51AP1, RAD51B, RAI14, RAMP1, RAMP2, RAMP3, RAPGEF3, RASGEF1C, RASGRF1, RASGRP1, RASL11B, RASSF3, RBFOX3, RBM20, RBMS1, RBP4, RBPMS, RCAN1, REEP1, REXO2, RFX4, RFX8, RGCC, RGMA, RGMB, RGS22, RGS4, RGS8, RHCG, RHOBTB3, RHOJ, RIIAD1, RIMS4, RIN3, RIPOR2, RNF112, RNF144B, RNF157, RNF217, ROBO2, ROR1, RPS6KL1, RRM2, RSAD2, RSPO2, RSPO3, RTL1, RTN1, RUMY4, RUNX1, RUNX2, RXRG, S100A10, S100A11, S1PR1, S1PR3, SALL1, SAMD4A, SAMD9L, SAPCD2, SBK1, SC5D, SCG2, SCG3, SCG5, SCML1, SCN1A, SCN3A, SCN3B, SCN4B, SCRT2, SCUBE1, SEMA3C, SEMA5B, SERINC5, SERPINA3, SERPINE1, SEZ6, SEZ6L, SFMBT2, SFRP5, SGMS2, SGO1, SH3D19, SH3GL2, SH3GL3, SHANK2, SHD, SHISA3, SHISA9, SHISAL1, SHOX, SHROOM3, SIAH3, SIDT1, SIX1, SKA3, SKIL, SLC17A6, SLC17A7, SLC1A2, SLC1A3, SLC24A4, SLC2A12, SLC2A14, SLC2A3, SLC32A1, SLC35F1, SLC35F2, SLC35G1, SLC47A1, SLC48A1, SLC4A10, SLC4A8, SLC50A1, SLC6A1, SLC7A2, SLC8A1, SLC8A3, SLC9A1, SLCO1B3, SLIT1, SLITRK1, SLITRK3, SMAD6, SMIM43, SMOC1, SMPD3, SMYD3, SNAI2, SNAP23, SNAP25, SNAP91, SNCAIP, SNCB, SNCG, SNTB1, SNTG1, SOST, SOX1, SOX2, SOX21, SOX3, SOX5, SP5, SP8, SPATA13, SPATA9, SPATS2L, SPC24, SPHKAP, SPOCD1, SPP1, SPRY1, SPRY2, SPSB1, SPTBN5, SPX, SRFBP1, SRL, SRPX, SRRM4, SSC5D, SSTR2, ST3GAL5, ST3GAL6, ST7L, ST8SIA1, STAMBPL1, STC2, STEAP3, STK32A, STK32B, STK38L, STMN2, STMN4, SULT1C2, SVOP, SYNE2, SYNPO, SYNPR, SYP, SYT10, SYT13, SYT6, SYT7, TAC3, TACC3, TACR3, TAGLN, TAGLN2, TAGLN3, TBR1, TBX18, TBX4, TES, TEX15, TFAP2C, TFPI, TFPI2, TGFB1, TGFB1I1, TGFB2, TGFBI, TGM2, TH, THBS1, THSD4, TLE2, TLN1, TLN2, TM4SF18, TMEM109, TMEM121B, TMEM145, TMEM163, TMEM196, TMEM252, TMEM35A, TMEM64, TMEM92, TMOD2, TMOD3, TMPRSS2, TMSB15A, TNFRSF12A, TNFRSF19, TNFRSF21, TNFSF10, TNIK, TNR, TNS3, TOP2A, TOX2, TPD52L1, TPM1, TPM2, TPM4, TPX2, TRAM2, TRH, TRIM67, TROAP, TSPAN7, TSPAN9, TSPOAP1, TTBK1, TTC7A, TTC9B, TTK, TTR, TTYH1, TUBB6, TXNIP, TYRP1, UBE2C, UGCG, UNCX, UPP1, USP46, VAMP3, VASN, VAT1L, VAX1, VCAM1, VCL, VEPH1, VGLL3, VSTM2B, VWA1, WARS1, WDR87, WFDC2, WFIKKN2, WLS, WNT1, WNT2B, WNT5A, WNT7A, WNT7B, WNT8B, WSCD1, WSCD2, WWTR1, ZBTB7C, ZCCHC12, ZFP3, ZFYVE16, ZNF726, ZPBP

Column: mmc4.xlsx-Tab_e-Quantitative_RT-PCR
Genes (33): ALDH1L2, BCL11B, BUB3, CCNJ, CNTN5, COL1A1, CPLX2, CREB5, DNAJC12, EFNA5, FUCA1, FZD7, GABRB3, GAPDH, GBP1, HES5, HEYL, ICAM1, ISL1, LDB2, NFIA, NOP10, PCDH18, POU3F1, SLC8A3, SLIT1, SOX1, SPRY1, SRRM4, TBR1, TFAP2A, TUBA4A, USP1

Column: mmc4.xlsx-Tab_e-Unnamed_9
Genes (31): ALDH1L2, BUB3, CCNJ, CNTN5, COL1A1, CPLX2, CREB5, DNAJC12, EFNA5, FUCA1, FZD7, GABRB3, GBP1, HES5, HEYL, ICAM1, ISL1, LDB2, NFIA, NOP10, PCDH18, POU3F1, SLC8A3, SLIT1, SOX1, SPRY1, SRRM4, TBR1, TFAP2A, TUBA4A, USP1

Column: mmc5.xlsx-Tab_a-Unnamed_1
Caption: displaying the log2 fold change values of transcripts from the Neuronal Cell Fate sublist (**Table S4**)  Table S4. Neurodevelopmental Genes List
Genes (161): ANXA1, ARX, ASCL1, ATF1, ATOH1, AUTS2, BCL11B, BCL6, BHLHE22, BTG2, CBFA2T2, CCN1, CCN2, CLOCK, CREB3L2, CREB5, CRIM1, CRYAB, CUX1, CUX2, CXCL12, DAB1, DIO2, DLL1, DLL3, DLL4, DLX1, DLX2, DLX5, DLX6, EBF2, EBF3, ELAVL4, EMX1, EMX2, EOMES, ETV1, ETV5, FAM107A, FEZF1, FEZF2, FNDC1, FOS, FOXB1, FOXG1, FOXN2, FOXP2, GBX1, GBX2, GLI2, GMEB1, GPX3, GSX1, GSX2, HEPACAM, HES1, HES5, HES6, HEY1, HEY2, HIC1, HMGA2, HOPX, HSF1, INSM1, IRF7, ISL1, JUND, KLF12, KLF16, KLF4, KLF5, LDB1, LHX2, LHX5, LHX6, LHX8, LIX1, LMO1, LMO3, LMO4, LRATD2, MAFB, MAX, MEF2C, MEIS1, MEIS2, MITF, MNT, MT3, MYBL1, MYC, MYT1, MZF1, NANOG, NEUROD1, NEUROD2, NEUROD4, NEUROD6, NEUROG1, NEUROG2, NEUROG3, NFYA, NFYB, NHLH1, NKX2-1, NKX6-2, NOTCH1, NOTCH2, NOTCH4, NPAS1, NR2F1, NR2F2, OLIG1, OLIG2, ONECUT2, OTX1, OTX2, PAQR8, PAX1, PAX6, PKNOX1, POU3F2, POU3F3, POU6F1, POU6F2, PPARGC1A, PTN, REST, RORA, RORB, SATB1, SATB2, SIX3, SLC1A2, SLITRK2, SOX1, SOX2, SOX21, SOX5, SOX6, SOX9, SP1, SP2, SP8, STMN2, TBR1, TGIF1, TGIF2, TLE4, TNC, TSC1, TSHZ2, TSPAN12, USF1, YY1, ZBED1, ZBTB33, ZEB2, ZFP36, ZFX

Column: mmc5.xlsx-Tab_b-Unnamed_1
Caption: displaying the log2 fold change values of transcripts from the Neuronal Cell Fate sublist (**Table S4**)  Table S4. Neurodevelopmental Genes List
Genes (223): ALCAM, BCAM, BOC, CADM1, CADM2, CADM3, CADM4, CD2, CD22, CD244, CD28, CD33, CD47, CD58, CD84, CD96, CDH1, CDH10, CDH11, CDH12, CDH13, CDH15, CDH16, CDH17, CDH18, CDH19, CDH2, CDH20, CDH22, CDH23, CDH24, CDH26, CDH3, CDH4, CDH5, CDH6, CDH7, CDH8, CDH9, CDHR1, CDHR2, CDHR3, CDHR4, CDHR5, CELSR1, CELSR2, CELSR3, CHL1, CLMP, CLSTN1, CLSTN2, CLSTN3, CNTN1, CNTN2, CNTN3, CNTN4, CNTN5, CNTN6, CRTAM, CXADR, DCHS1, DCHS2, DSC1, DSC2, DSC3, DSCAM, DSCAML1, DSG1, DSG2, DSG3, DSG4, ESAM, F11R, FAT1, FAT2, FAT3, FAT4, FGFRL1, GP6, GPA33, HEPACAM, ICAM1, ICAM2, ICAM3, ICAM4, ICAM5, IGLON5, IGSF11, IGSF5, IZUMO1, IZUMO1R, JAM2, JAM3, JAML, L1CAM, LILRB2, LRFN1, LRFN2, LRFN3, LRFN4, LRFN5, LRRC4, LRRC4B, LRRC4C, LSAMP, MADCAM1, MAG, MCAM, MPZ, MPZL2, NCAM1, NCAM2, NECTIN1, NECTIN2, NECTIN3, NECTIN4, NEGR1, NEO1, NFASC, NRCAM, NRXN1, NRXN2, NRXN3, NTM, OPCML, PCDH1, PCDH10, PCDH11X, PCDH11Y, PCDH12, PCDH15, PCDH17, PCDH18, PCDH19, PCDH20, PCDH7, PCDH8, PCDH9, PCDHA1, PCDHA10, PCDHA11, PCDHA12, PCDHA13, PCDHA2, PCDHA3, PCDHA4, PCDHA5, PCDHA6, PCDHA7, PCDHA8, PCDHA9, PCDHAC1, PCDHAC2, PCDHB1, PCDHB10, PCDHB11, PCDHB12, PCDHB13, PCDHB14, PCDHB15, PCDHB16, PCDHB2, PCDHB3, PCDHB4, PCDHB5, PCDHB6, PCDHB7, PCDHB8, PCDHB9, PCDHGA1, PCDHGA10, PCDHGA11, PCDHGA12, PCDHGA2, PCDHGA3, PCDHGA4, PCDHGA5, PCDHGA6, PCDHGA7, PCDHGA8, PCDHGA9, PCDHGB1, PCDHGB2, PCDHGB3, PCDHGB4, PCDHGB5, PCDHGB6, PCDHGB7, PCDHGC3, PCDHGC4, PCDHGC5, PECAM1, PTPRM, PVR, RET, ROBO1, ROBO2, SDK1, SIGLEC1, SIGLEC10, SIGLEC11, SIGLEC12, SIGLEC14, SIGLEC15, SIGLEC16, SIGLEC5, SIGLEC6, SIGLEC7, SIGLEC8, SIGLEC9, SIGLECL1, SIRPA, SIRPG, SLAMF1, SLAMF6, THY1, UNC5A, UNC5B, UNC5D, VCAM1, VSIG1, VSIG2, VSIG8

Column: mmc5.xlsx-Tab_c-Unnamed_1
Caption: displaying the log2 fold change values of transcripts from the Neuronal Cell Fate sublist (**Table S4**)  Table S4. Neurodevelopmental Genes List
Genes (175): ABL1, ABLIM1, ABLIM2, ABLIM3, ARHGEF12, BMP7, BMPR1B, BMPR2, BOC, BUB1B-PAK6, CAMK2A, CAMK2B, CAMK2D, CAMK2G, CDC42, CDK5, CFL1, CFL2, CXCL12, CXCR4, DCC, DPYSL2, DPYSL5, EFNA1, EFNA2, EFNA3, EFNA4, EFNA5, EFNB1, EFNB2, EFNB3, ENAH, EPHA1, EPHA2, EPHA3, EPHA4, EPHA5, EPHA6, EPHA7, EPHA8, EPHB1, EPHB2, EPHB3, EPHB4, EPHB6, FES, FYN, FZD3, GDF7, GNAI1, GNAI2, GNAI3, GSK3B, HRAS, ILK, ITGB1, KRAS, L1CAM, LIMK1, LIMK2, LRRC4, LRRC4C, MAPK1, MAPK3, MET, NCK1, NCK2, NFATC2, NFATC3, NFATC4, NGEF, NRAS, NRP1, NTN1, NTN3, NTN4, NTNG1, NTNG2, PAK1, PAK2, PAK3, PAK4, PAK5, PAK6, PARD3, PARD6A, PARD6B, PARD6G, PDK1, PIK3CA, PIK3CB, PIK3CD, PIK3R1, PIK3R2, PIK3R3, PLCG1, PLCG2, PLXNA1, PLXNA2, PLXNA3, PLXNA4, PLXNB1, PLXNB2, PLXNB3, PLXNC1, PPP3CA, PPP3CB, PPP3CC, PPP3R1, PPP3R2, PRKCA, PRKCZ, PTCH1, PTK2, PTPN11, RAC1, RAC2, RAC3, RAF1, RASA1, RGS3, RHOA, RHOD, RND1, ROBO1, ROBO2, ROBO3, ROCK1, ROCK2, RRAS, RYK, SEMA3A, SEMA3B, SEMA3C, SEMA3D, SEMA3E, SEMA3F, SEMA3G, SEMA4A, SEMA4B, SEMA4C, SEMA4D, SEMA4F, SEMA4G, SEMA5A, SEMA5B, SEMA6A, SEMA6B, SEMA6C, SEMA6D, SEMA7A, SHH, SLIT1, SLIT2, SLIT3, SMO, SRC, SRGAP1, SRGAP2, SRGAP3, SSH1, SSH2, SSH3, TRPC1, TRPC3, TRPC4, TRPC5, TRPC6, UNC5A, UNC5B, UNC5C, UNC5D, WNT4, WNT5A, WNT5B

Column: mmc5.xlsx-Tab_d-Unnamed_1
Caption: displaying the log2 fold change values of transcripts from the Neuronal Cell Fate sublist (**Table S4**)  Table S4. Neurodevelopmental Genes List
Genes (83): COL10A1, COL11A1, COL11A2, COL12A1, COL13A1, COL14A1, COL15A1, COL16A1, COL17A1, COL18A1, COL19A1, COL1A1, COL1A2, COL20A1, COL21A1, COL22A1, COL23A1, COL24A1, COL25A1, COL26A1, COL27A1, COL28A1, COL2A1, COL3A1, COL4A1, COL4A2, COL4A3, COL4A4, COL4A5, COL4A6, COL5A1, COL5A2, COL5A3, COL6A1, COL6A2, COL6A3, COL6A5, COL6A6, COL7A1, COL8A1, COL8A2, COL9A1, COL9A2, COL9A3, ITGA1, ITGA10, ITGA11, ITGA2, ITGA2B, ITGA3, ITGA4, ITGA5, ITGA6, ITGA7, ITGA8, ITGA9, ITGAD, ITGAE, ITGAL, ITGAM, ITGAV, ITGAX, ITGB1, ITGB2, ITGB3, ITGB4, ITGB5, ITGB6, ITGB7, ITGB8, ITGBL1, LAMA1, LAMA2, LAMA3, LAMA4, LAMA5, LAMB1, LAMB2, LAMB3, LAMB4, LAMC1, LAMC2, LAMC3
